Paper: PMC11744996
Gene lists read by software from the paper's tables and supplementary files (Rummagene). Names were converted to human gene symbols, whatever the organism studied; row order is not kept.

Column: 12967_2025_6127_MOESM1_ESM.docx-1-Name
Genes (164): AP2B1, DDX3X, LUC7L3, HNRNPF, PFN1, SNRNP70, PPP1CA, HNRNPA3, RPL7, SMC3, TAGLN2, PPP2R1A, TRIM28, ANXA1, DDOST, EIF3C, GDA, RPL9, RPL24, TXNRD1, RPL27A, RPN1, OGDH, SRSF8, RPS7, CAPRIN1, DDX39A, SRSF3, MCM5, LRRC59, PDIA4, ANXA4, RPL8, PSMD6, EEF1D, RPL23A, FOLR1, EPRS1, CD44, CFL1, VDAC2, DLD, LUC7L2, SERPINH1, TPM4, GMPS, PDCD6IP, RPL18A, NASP, MATR3, ABCF1, RDX, SF3B1, NPEPPS, NAT10, RARS1, FUBP1, HNRNPA1, PRDX1, PSMD3, PSMD2, RPN2, RNMT, BASP1, HK1, PPA1, PLIN3, MCM2, COPG1, DDX17, PIP, FH, TKT, PCNA, ST13, ALDH18A1, RAB41, GTF2I, GCN1, IPO5, OLA1, PHB1, STT3A, MCM7, EIF5B, KIF5B, RPA1, RPS13, HS2ST1, MCCC1, NUDC, RPS23, EIF2S1, SDHA, NME1, QARS1, RPS3A, HNRNPU, INF2, MCM3, RPS3, EIF3F, RSL1D1, PSMA3, EIF3A, H2BC13, COPB1, GANAB, NARS1, UBAP2L, CTPS1, LONP1, SERBP1, RPS11, NOLC1, PSMC6, RPS16, GOT2, COPA, RBBP7, RPL7A, ARCN1, CKB, NUP93, PHB2, IARS2, MARS1, MSH6, HLA-B, PSAT1, CCT2, DNAJA1, EEF1B2, TPM3, GARS1, XPO1, SPRR2G, USP5, ETF1, EIF4G1, TMPO, MTHFD1, SLC25A3, ESYT1, DDB1, UBC, LMNB1, ANP32E, ANXA8L1, PRSS2, DHX15, EIF4B, PARP1, PLS3, FLNA, IPO4, GALNT2, ACADVL, PRDX3, SMC1A, CSTA, RPL21, CCAR2, TRIP13

Column: 12967_2025_6127_MOESM1_ESM.docx-2-Name
Genes (30): LIN28B, ZNF622, EIF3B, CSTF2, HNRNPA1, WDR33, SRSF9, FUS, CPSF6, NCBP2, YTHDF2, SRSF1, UCHL5, QKI, GRWD1, SCAF8, DDX3X, SF3B1, RBM15B, CPSF4, FIP1L1, CPSF7, KHSRP, EIF3G, U2AF2, CSTF2T, MTDH, TARDBP, NUDT21, SRSF2

Column: 12967_2025_6127_MOESM1_ESM.docx-3-Name
Genes (38): LIN28B, SRSF2, SF3B1, MTDH, GPKOW, FMR1, CPSF7, GRWD1, U2AF2, EWSR1, RBM15B, PTBP1, ATXN2, HNRNPC, PRPF8, SRRM4, CSTF2T, DDX24, FUS, SRSF1, CSTF2, YTHDC1, SUPV3L1, DDX3X, ZNF622, NUDT21, SF3B4, YBX3, EFTUD2, PPIG, SF3A3, TARDBP, BUD13, SMNDC1, SCAF8, ELAVL1, NCBP3, UCHL5
